Paper: PMC11702568 (part 4 of 5)
Source: Rummagene, which extracts columns of genes from supplementary tables. Genes are given as human symbols even where the study used another organism, and not in the table's order.

Column: media-1.xlsx-S22_AD_PD_Exc9_DEGs-gene
Genes (1863): AAAS, AACS, ABCA1, ABCA7, ABCB9, ABCC10, ABHD3, ABL1, ABLIM2, ABR, ACACB, ACAD10, ACAP3, ACCS, ACP6, ACSF3, ACSS2, ACTA2, ACTN1, ACTN2, ACTN4, ACTR3C, ACVR1, ACVR2B, ADAM11, ADAM19, ADAMTS13, ADAMTS3, ADAMTS6, ADAMTS8, ADAT2, ADCK1, ADCK2, ADCY3, ADCY5, ADCY6, ADCY7, ADCY9, ADGRA1, ADGRA2, ADGRB1, ADGRF3, ADIPOR2, ADK, ADNP2, ADORA1, ADPRHL1, AFAP1L1, AFAP1L2, AFG1L, AFG2A, AFG2B, AGO2, AGPAT3, AGRN, AHCY, AHRR, AIG1, AJAP1, AK3, AKAP12, AKNA, AKR1C1, AKR1E2, ALAD, ALDH4A1, ALG1, ALG12, ALK, ALOXE3, AMBRA1, AMDHD2, AMOT, AMOTL2, AMZ1, ANK1, ANKRD11, ANKRD13D, ANKRD16, ANKRD18A, ANKRD24, ANKRD31, ANKRD33B, ANKS1A, ANKS6, ANO10, ANO8, AOPEP, AP3B2, AP5B1, APBA1, APBA2, APBA3, APLF, APMAP, ARGLU1, ARHGAP20, ARHGAP27, ARHGAP29, ARHGEF10, ARHGEF11, ARHGEF18, ARHGEF7, ARL15, ARL4D, ARL5B, ARL9, ARMC9, ARMH1, ARPC1B, ARRDC1, ARRDC2, ASAP1, ASAP2, ASB1, ASB7, ASTL, ASTN2, ATAD2, ATAD3B, ATF3, ATF7IP2, ATG16L1, ATG4A, ATOSA, ATP10D, ATP11A, ATP13A4, ATP1A2, ATP23, ATP2B2, ATP2C2, ATP5PO, ATP6V0E1, ATP6V1E2, ATP8B1, ATPSCKMT, ATXN1, ATXN7L2, AXIN1, B3GAT1, B3GNT2, B4GALT4, B4GAT1, BACH2, BAHCC1, BANP, BATF3, BAZ1A, BAZ2B, BCAN, BCAS1, BCAT2, BCL10, BCL2, BCL2L11, BCORL1, BDKRB2, BDNF, BEAN1, BEGAIN, BEND3, BEND7, BET1L, BHLHE40, BICC1, BICD1, BID, BIN3, BMP1, BMP2K, BMPER, BNIP2, BNIPL, BOC, BRAT1, BRD9, BRF1, BTBD19, BTN2A1, C10orf67, C14orf93, C16orf95, C17orf100, C19orf47, C1QTNF6, C1S, C1orf162, C1orf21, C3orf52, C3orf62, C3orf80, C4orf33, C4orf50, C5AR1, C5orf15, C5orf47, C6orf58, C9orf153, C9orf40, CA10, CAB39L, CABLES1, CABP1, CABYR, CACNA1A, CACNA1C, CACNA1G, CACNA1H, CACNA2D2, CACNA2D3, CACNB4, CACNG2, CACNG3, CACNG8, CAMKK2, CAMKMT, CAPN13, CAPN14, CAPN15, CARM1, CARS1, CASP9, CAST, CASZ1, CAT, CATSPERG, CAVIN4, CBFA2T3, CBLN4, CBX4, CCDC126, CCDC13, CCDC136, CCDC14, CCDC142, CCDC167, CCDC175, CCDC18, CCDC180, CCDC181, CCDC191, CCDC28A, CCDC34, CCDC61, CCDC77, CCDC85A, CCDC88C, CCDC9, CCDC97, CCNB1, CCND2, CCNG1, CCNY, CCSER1, CD226, CD276, CD320, CDC14A, CDC14B, CDC25C, CDH11, CDH22, CDH4, CDH8, CDK18, CDK20, CDK5RAP2, CDKL1, CDKL5, CECR2, CELF4, CELF6, CENPA, CENPH, CENPI, CENPL, CENPO, CENPP, CEP131, CEP164, CEP19, CEP83, CEP89, CES5A, CFAP161, CFAP44, CFAP46, CFAP53, CFAP54, CFAP57, CFAP68, CFAP74, CFAP91, CFL2, CGREF1, CHD6, CHFR, CHLSN, CHRNA4, CHRNA7, CHST12, CHST15, CHST8, CIDEA, CIZ1, CLCN2, CLEC16A, CLEC2L, CLIC2, CLIC5, CLIP2, CLK2, CLK3, CLN8, CLP1, CLSTN2, CMIP, CNBD2, CNGA4, CNIH3, CNKSR1, CNN3, CNNM2, CNTROB, COA4, COA5, COBL, COG4, COL11A2, COL13A1, COL14A1, COL20A1, COL26A1, COL5A1, COL5A3, COPE, CORIN, CORO1C, CORO2B, CORO6, COX19, CPA6, CPLX1, CPNE8, CPNE9, CRADD, CRAMP1, CREB3L1, CREB3L2, CREBZF, CROCC, CSAD, CSGALNACT1, CSPG4, CSRP2, CTBP2, CTDP1, CTDSP2, CTDSPL, CTIF, CTNNA2, CTNND1, CUEDC1, CUX1, CYB561A3, CYB561D1, CYB5R4, CYB5R5, CYBC1, CYP27A1, CYP3A43, CYP4V2, CYRIA, CYTH3, D2HGDH, DAAM2, DAG1, DAPK3, DCAF4, DCBLD1, DCDC2C, DCHS2, DCLK1, DCLRE1C, DCSTAMP, DDX31, DEF8, DENND5A, DEPDC1B, DERA, DESI1, DFFB, DGAT2, DGKA, DGKD, DGKQ, DGKZ, DHCR7, DHPS, DHRS3, DHRS7B, DHRSX, DHTKD1, DHX34, DHX8, DIAPH1, DIMT1, DIP2B, DIP2C, DIRAS3, DIS3L2, DLEC1, DLG3, DLG5, DLGAP2, DLGAP3, DLGAP4, DMKN, DMWD, DNA2, DNAAF1, DNAAF2, DNAH2, DNAH3, DNAI1, DNAJB5, DNASE1, DNHD1, DNM2, DNMT3A, DNMT3B, DOCK1, DOCK5, DOK6, DONSON, DOT1L, DPH3, DPP3, DPP4, DPP9, DPYSL4, DPYSL5, DRICH1, DSCAML1, DTX2, DUSP18, DYRK4, DYSF, DZIP1L, ECD, ECE1, EDA, EEPD1, EFCAB10, EFCAB6, EFCAB8, EFNA2, EGLN3, EHBP1L1, EHD4, EHMT1, EIF5A2, EIPR1, ELAPOR2, ELL, ELL2, ELMO1, ELOVL7, EMB, EMC10, EML1, ENDOV, ENGASE, ENOX1, ENPEP, ENPP2, EP400, EPB41L4A, EPB41L5, EPG5, EPHA10, EPHA5, EPHB2, EPS8, ERCC1, ERI2, ERICH2, ERLIN2, ERN1, ERRFI1, ESR1, ESYT3, ETHE1, ETV6, EVA1C, EVC, EXD3, EXO5, EXOSC8, EXPH5, EXT1, EXTL1, EXTL3, EZH2, FAAH2, FAAP20, FABP3, FAM120B, FAM153A, FAM156A, FAM168A, FAM178B, FAM193A, FAM20C, FAM219A, FAM227A, FAM53B, FAM78A, FAM78B, FAM91A1, FANK1, FARS2, FBF1, FBH1, FBN1, FBRSL1, FBXL8, FBXO34, FBXO42, FBXO46, FBXW7, FCHO1, FDFT1, FER1L5, FFAR4, FGD4, FGD5, FGD6, FGF10, FGF12, FGF2, FGFR1, FH, FHAD1, FHL2, FHOD3, FLAD1, FLCN, FLNA, FMNL2, FN3K, FNDC3B, FOSL2, FOXK1, FOXRED1, FRMD4A, FRMD4B, FRMPD3, FRMPD4, FRZB, FTSJ1, FUT8, GABPA, GABPB2, GABRG2, GABRG3, GAK, GALNS, GALNT14, GALNT17, GALNT8, GALNT9, GAN, GAPDH, GAREM1, GARRE1, GAS6, GASK1B, GATAD2A, GBA1, GCDH, GCH1, GCNT4, GDF11, GDPD5, GDPGP1, GFPT2, GFRA1, GFRA2, GGA2, GGCX, GGT7, GGTLC2, GIPC2, GJC1, GKAP1, GLB1L3, GLDC, GLIPR1, GLIS1, GLP2R, GLRX, GLTP, GM2A, GMDS, GMFG, GML, GNA12, GNA14, GNAL, GNB3, GNG7, GNL2, GOLIM4, GORASP1, GP6, GPATCH3, GPR137B, GPR146, GPR158, GPR37, GPRIN3, GRAMD4, GREB1, GRID1, GRIK4, GRIN2A, GRM2, GRM3, GRM8, GRPEL1, GSDMB, GSG1L, GSN, GSR, GSTZ1, GTF2E1, GTF3C5, GTPBP3, GYS1, GZF1, H2BC18, H2BC5, H3-3A, HAPSTR1, HARS2, HCFC1, HCFC1R1, HDAC4, HDAC9, HDLBP, HECA, HECW1, HEMK1, HGF, HHLA1, HIC2, HIP1, HIPK2, HIVEP1, HIVEP2, HLCS, HM13, HMBOX1, HMGB1, HRH1, HRH2, HS3ST1, HS3ST2, HS3ST4, HSCB, HSD17B12, HSPA12A, IBA57, IDUA, IER2, IER5L, IFFO2, IFI27L1, IFT43, IFT81, IFTAP, IGDCC3, IGF1R, IGF2BP2, IGLON5, IGSF9B, IKBKB, IL12RB2, IL17D, IL1RAP, IL36R, IL7R, ILDR2, IMMP2L, IMPG2, INF2, ING5, INO80D, INO80E, INPP5A, INPP5D, INPP5K, INSR, INSYN2A, IQANK1, IQCH, IQGAP1, IQSEC1, IRAK4, IRF2, IRS1, ISCA1, ITGA1, ITGA10, ITGA11, ITGA2B, ITGA9, ITIH4, ITK, ITPK1, ITPKB, ITPR2, JAG2, JAK3, JAKMIP3, JDP2, JMJD7, JOSD1, JRKL, KALRN, KATNAL2, KATNIP, KAZN, KCNB2, KCNC3, KCND3, KCNH2, KCNH4, KCNH8, KCNJ12, KCNK1, KCNK12, KCNK6, KCNK9, KCNMA1, KCNMB2, KCNN1, KCNN2, KCNQ2, KCNS3, KCNT1, KCTD14, KCTD21, KCTD5, KDM1B, KDM2B, KDM3A, KDM4B, KDM4C, KIAA0930, KIAA1549L, KIAA1671, KIF12, KIF1C, KIF21B, KIF6, KLF11, KLHDC4, KLHDC8B, KLHL11, KLHL17, KLHL21, KLHL25, KLHL26, KLHL29, KLHL32, KLHL42, KLHL8, KNDC1, KNOP1, KNTC1, KRABD2, KRABD3, KREMEN1, KSR1, KSR2, L3HYPDH, L3MBTL1, LAMA5, LAPTM4B, LDB2, LDLR, LDLRAD3, LEMD2, LENG8, LETM2, LGMN, LHFPL2, LHFPL3, LHPP, LIMD1, LIMK2, LIMS2, LIN28B, LMAN2L, LMBR1L, LMCD1, LMF1, LMLN, LMNA, LMOD1, LNP1, LOC102724023, LOC102724594, LOXL2, LPAR1, LRCH1, LRFN2, LRIG1, LRIT3, LRRC20, LRRC41, LRRC43, LRRC75A, LRRC8D, LRRC9, LRRIQ3, LRRN3, LSM7, LSMEM1, LSS, LTBP3, LURAP1, LUZP1, LYPD8, LYPLA1, LYRM1, LYSMD4, LYZL4, LZTS3, MACROD1, MAD1L1, MAEA, MAGI1, MAGI2, MAML1, MAN1C1, MAN2A1, MANEAL, MAOA, MAP3K1, MAP3K9, MAP4K4, MAPK11, MAPK12, MAPK13, MAPK4, MAPRE1, MARK4, MATR3, MBD2, MBP, MC1R, MCC, MCF2L, MCHR2, MCL1, MCPH1, MCTP2, MCU, MDGA1, MDGA2, ME1, MED22, MED26, MED4, MED8, MEGF11, MEIKIN, MFHAS1, MGAT1, MGAT5, MGAT5B, MGLL, MGRN1, MICAL1, MICAL3, MIDN, MIPEP, MIPOL1, MISFA, MKRN2OS, MLF1, MLLT10, MLXIPL, MMADHC, MNMIP1, MOB2, MOB3A, MOBP, MORC4, MOV10L1, MPHOSPH9, MPND, MPP3, MPPED2, MPV17, MR1, MRC2, MRI1, MRPL23, MRPL33, MRPS14, MRPS18C, MRTFA, MSANTD1, MSANTD3, MSI2, MSN, MSRA, MTERF2, MTHFSD, MTNAP1, MTUS1, MTUS2, MUC20, MUS81, MVB12B, MVD, MVK, MXD4, MYCBPAP, MYH14, MYLK3, MYO10, MYO15A, MYO18A, MYO18B, MYO1B, MYO1D, MYO1F, MYOCOS, MYOM1, MYOM2, MYT1, MZF1, N4BP3, NAB1, NABP1, NABP2, NADSYN1, NAP1L4, NAPEPLD, NAT9, NAV2, NAXD, NBDY, NCALD, NCAPH2, NCKAP5, NCOA3, NCOR2, NCR3LG1, NDST1, NDUFA10, NDUFAF1, NDUFAF6, NDUFB10, NDUFB2, NDUFV3, NEB, NECAB2, NECAP2, NEDD1, NEK11, NEK3, NEK6, NELL1, NEURL1, NFASC, NFATC3, NFIC, NFKBIB, NGEF, NHSL1, NIBAN2, NID2, NIF3L1, NINJ2, NIPAL2, NKIRAS2, NMNAT3, NMRK1, NOL3, NOL4L, NOP2, NOS1, NOSIP, NOTCH2, NPAS1, NPAS2, NPAS4, NPL, NPR2, NPRL3, NR1H2, NR1H3, NR3C2, NR6A1, NRBP2, NREP, NRIP1, NRIP3, NRXN3, NSD2, NSDHL, NSMCE1, NSUN6, NT5E, NTMT1, NTN4, NTNG2, NUAK1, NUB1, NUDT12, NUDT15, NUDT2, NUDT22, NUMB, NUP210L, NWD1, NXF1, OCA2, ODAD2, OGDH, OGFOD3, OGG1, OIP5, OLFML2B, OMD, OPA3, OPCML, OPRL1, OR14I1, OR2H2, OR2L3, OR2M4, OSBP2, OSBPL2, OSBPL3, OSBPL7, OSTF1, OTOA, OTUD6B, OTUD7A, OTULIN, OVOL2, OXTR, P2RX5, P2RX6, P2RX7, P3H2, P3H3, P4HA2, PACC1, PACS1, PACS2, PADI2, PAGR1, PAIP2B, PALD1, PAM, PAN2, PARD3B, PARD6B, PARD6G, PARP4, PC, PCDH1, PCDHB12, PCDHB13, PCDHB14, PCDHB16, PCDHB4, PCDHB9, PCDHGA1, PCED1A, PCNT, PDE10A, PDE1C, PDE4A, PDE4B, PDE4C, PDE7B, PDE8B, PDGFB, PDIA5, PDP2, PDRG1, PDSS2, PDXK, PDZD2, PDZD7, PEDS1, PEPD, PEX2, PEX5L, PFKFB2, PFKFB3, PFKFB4, PGAP3, PGCKA1, PGM2, PHACTR1, PHACTR3, PHF19, PHF8, PHLPP1, PHRF1, PHYH, PIAS4, PIGA, PIGF, PIGT, PIK3C2B, PIK3R4, PINX1, PIP4K2A, PIP5K1B, PIP5KL1, PITPNA, PITPNM2, PITPNM3, PKD1, PKD1L1, PKDCC, PKNOX1, PKNOX2, PLA2G4A, PLA2G4B, PLA2G4C, PLA2G6, PLA2R1, PLAT, PLBD2, PLCB1, PLCG2, PLCL2, PLD5, PLD6, PLEKHA6, PLEKHG4B, PLK5, PLPP7, PLS1, PLXDC1, PLXNA2, PLXNA3, PLXNA4, PMEL, PMPCA, PNLDC1, PNPLA7, POC1A, POLA2, POLH, POLM, POLR1F, POLR2F, POLR3D, POM121C, POMK, POPDC3, POU2F2, PPARA, PPARD, PPARGC1B, PPCDC, PPEF1, PPFIA4, PPFIBP2, PPM1H, PPM1L, PPM1N, PPP1R11, PPP1R16A, PPP1R16B, PPP1R36, PPP2R1B, PPP2R2B, PPP2R2C, PPT2, PRAG1, PRCD, PRCP, PRDM11, PRDM15, PRDM2, PRELID3A, PREP, PREX1, PRKAB1, PRKCA, PRKCB, PRKCE, PRKCG, PRKCH, PRKCZ, PRKD1, PRKG1, PRMT5, PRMT8, PRORP, PROSER2, PRPF38A, PRPF40B, PRPS2, PRPSAP1, PRR14L, PRR5L, PRSS3, PRUNE2, PSKH1, PSMA6, PSME4, PSPH, PTCH1, PTCHD1, PTGES3L, PTK7, PTPDC1, PTPN12, PTPN3, PTPN9, PTPRE, PTPRJ, PTPRN2, PTPRQ, PTPRS, PTPRU, PUS1, PWWP2A, PWWP2B, PXK, PXYLP1, PYM1, PYROXD2, PYURF, PYY, QKI, QRICH2, QSOX2, R3HDM2, RAB11FIP1, RAB11FIP4, RAB15, RAB27A, RAB33A, RAB36, RAB40B, RAB40C, RAB43, RAB4B, RAB8A, RAB9A, RACGAP1, RAD18, RAD51AP1, RAD51AP2, RAD51B, RAD54L, RAD9A, RADIL, RAI1, RAI2, RALY, RANBP10, RANBP3, RAP1GAP2, RARA, RARB, RASA3, RASGEF1C, RASSF3, RASSF5, RB1, RBAK, RBBP8, RBFOX1, RBFOX3, RBM14, RBM24, RBM47, RCAN2, RCC1, RCOR1, RDH13, REC114, RECK, RECQL5, REEP1, REL, RFPL2, RFTN1, RFTN2, RFX2, RGL2, RGS12, RGS20, RGS7, RHBDD1, RHCG, RHEBL1, RHOBTB2, RHOBTB3, RHOQ, RHPN2, RIMS1, RIN2, RINL, RIPK1, RIPPLY2, RNASET2, RNF112, RNF114, RNF152, RNF157, RNF166, RNF215, RNF4, RNFT2, RNH1, ROR2, RORA, RP2, RPAP1, RPH3A, RPL35, RPS6KA2, RPTOR, RRAD, RRAS2, RRBP1, RRH, RRP12, RSPO2, RTF2, RTKN2, RTN4RL1, RUNDC1, SAMD12, SAMD15, SAMD4A, SART1, SASS6, SATL1, SAV1, SBK1, SCAMP3, SCARB1, SCFD2, SCGB2B2, SCNN1D, SCUBE2, SCYL1, SDF4, SEC14L5, SEC16A, SEC22C, SEC24D, SEH1L, SEL1L2, SEMA4A, SEMA4D, SEMA5B, SEMA6C, SEPTIN11, SEPTIN9, SERPINB9, SETBP1, SEZ6L, SFI1, SFXN5, SGPP2, SGSM3, SH2B1, SH2B2, SH2B3, SH3BGR, SH3BP5, SH3RF2, SH3RF3, SHANK2, SHANK3, SHB, SHC2, SHC3, SHC4, SHISA9, SHROOM3, SIDT2, SIL1, SIRT2, SIRT3, SIRT6, SIRT7, SKI, SKIC8, SLC10A1, SLC12A3, SLC12A9, SLC15A2, SLC16A1, SLC18B1, SLC19A1, SLC1A2, SLC22A13, SLC22A23, SLC24A4, SLC25A17, SLC25A23, SLC25A33, SLC25A45, SLC25A53, SLC26A3, SLC27A1, SLC29A2, SLC29A3, SLC2A1, SLC2A6, SLC30A1, SLC35F1, SLC35F2, SLC35G2, SLC35H1, SLC36A1, SLC38A10, SLC38A12, SLC38A8, SLC39A11, SLC39A14, SLC39A8, SLC41A1, SLC45A4, SLC66A2, SLC6A16, SLC6A6, SLC7A9, SLC9A1, SLC9A9, SLCO1A2, SLCO2A1, SLCO4A1, SLCO4C1, SLCO5A1, SLIT1, SLX4IP, SMAD3, SMAD7, SMARCD2, SMCO2, SMIM11, SMIM12, SMIM17, SMPD4, SNAP23, SND1, SNRPG, SNTB2, SNTG2, SNX29, SNX30, SNX8, SOCS2, SOCS4, SORCS1, SOX8, SP2, SPACA6, SPART, SPATA2L, SPATS2, SPEG, SPIRE2, SPNS1, SPRED2, SPRY3, SPSB1, SPTBN4, SPTBN5, SPTSSB, SRBD1, SRCIN1, SREBF1, SRF, SRGAP3, SRPK2, SRRM4, SRSF6, SSBP4, SSC4D, SSH1, ST18, ST6GAL1, ST8SIA1, ST8SIA5, ST8SIA6, STAC3, STARD13, STAT4, STIM1, STIMATE, STK10, STK32A, STK32C, STK38, STK39, STK40, STN1, STOX1, STRBP, STRIP2, STX17, STX8, STYXL1, SUMO2, SURF4, SUSD6, SUV39H2, SV2B, SVOPL, SYAP1, SYDE2, SYNDIG1, SYNGR1, SYNPO2, SYT7, SYTL3, SZRD1, TAB1, TACC3, TACR1, TAF12, TAF4, TAF4B, TAFA5, TAGLN, TANGO2, TBC1D1, TBC1D12, TBC1D16, TBC1D2, TBC1D25, TBC1D30, TBC1D4, TBC1D7, TBC1D8, TBC1D8B, TBCD, TBL1X, TBR1, TCEA3, TCEANC, TCEANC2, TCF20, TCP10L, TDO2, TDRKH, TEAD1, TEAD4, TENM4, TENT4A, TEP1, TESC, TESK2, TET1, TEX10, TEX11, TEX15, TEX22, TEX261, TEX29, TEX30, TEX9, TFEB, TFRC, TGFA, TGFB2, TGFBR1, THBS3, THEM6, THOC5, THRB, TIAM2, TICAM1, TICAM2, TIGAR, TIGD4, TIGD7, TIMM8B, TINCR, TIPE1, TJAP1, TJP2, TLCD2, TLN2, TMEFF1, TMEM101, TMEM115, TMEM120A, TMEM131L, TMEM132C, TMEM132D, TMEM144, TMEM161A, TMEM163, TMEM170A, TMEM171, TMEM175, TMEM178A, TMEM178B, TMEM182, TMEM184B, TMEM223, TMEM229B, TMEM242, TMEM263, TMEM38A, TMEM39B, TMEM69, TMEM74B, TMEM79, TMEM86B, TMEM91, TMOD1, TMTC4, TMUB2, TMX1, TNC, TNRC18, TNS1, TOB2, TOP3B, TP53BP2, TP53INP2, TPCN1, TPCN2, TPRA1, TPST2, TPTE2, TRABD, TRAF2, TRAF3, TRAF5, TRAK1, TRAM2, TRAPPC9, TRIM16, TRIM17, TRIM32, TRIM41, TRIM5, TRIM54, TRIM65, TRIM66, TRIO, TRMT9B, TRPM2, TRPM4, TRPM6, TSC22D4, TSHZ2, TSPAN15, TSPAN17, TSPAN9, TSSK3, TTC39B, TTC7A, TTC9B, TTF2, TTLL11, TUB, TUBGCP6, TUFT1, TULP3, TULP4, TVP23A, TXLNA, TXNDC11, TXNL4A, TXNL4B, TYK2, TYW1B, TYW3, UBE2F, UBE2G2, UBE2M, UBTD2, UCK2, UGT8, UMAD1, UNC13A, UNC13B, UNC5B, UNC5D, UQCC5, UQCC6, USP13, USP35, USP36, UVSSA, UXS1, UXT, VAMP1, VAMP8, VANGL1, VARS1, VASN, VILL, VIPR1, VIPR2, VPS26C, VPS37B, VSIG10, VWA5B2, VWC2, WASF2, WBP2NL, WDCP, WDR25, WDR27, WDR35, WDR4, WDR53, WDR55, WDR59, WDR62, WDR81, WDR89, WDR91, WFDC1, WHR1, WNT2B, WNT3, WNT9A, WNT9B, WWC1, WWC3, WWOX, XKR6, XKR9, XRCC1, YIPF1, ZBED4, ZBED8, ZBTB20, ZBTB35, ZBTB4, ZBTB40, ZBTB46, ZBTB5, ZBTB7C, ZC3H18, ZC3H3, ZCCHC14, ZDHHC11, ZDHHC13, ZDHHC18, ZDHHC5, ZFAT, ZFP3, ZFP62, ZFR2, ZFYVE21, ZFYVE28, ZGPAT, ZMYM1, ZNF101, ZNF132, ZNF135, ZNF143, ZNF160, ZNF182, ZNF212, ZNF266, ZNF274, ZNF280C, ZNF334, ZNF34, ZNF346, ZNF347, ZNF391, ZNF410, ZNF418, ZNF423, ZNF425, ZNF440, ZNF460, ZNF471, ZNF473, ZNF480, ZNF487, ZNF493, ZNF536, ZNF546, ZNF547, ZNF548, ZNF57, ZNF574, ZNF584, ZNF586, ZNF587, ZNF587B, ZNF589, ZNF606, ZNF609, ZNF610, ZNF618, ZNF620, ZNF622, ZNF623, ZNF667, ZNF668, ZNF670, ZNF678, ZNF681, ZNF69, ZNF697, ZNF70, ZNF701, ZNF730, ZNF737, ZNF77, ZNF771, ZNF774, ZNF775, ZNF776, ZNF778, ZNF785, ZNF789, ZNF79, ZNF793, ZNF800, ZNF808, ZNF81, ZNF846, ZNF852, ZNF862, ZNF865, ZNF91, ZNF93, ZNRF1, ZNRF3, ZSCAN20, ZSCAN22, ZSCAN5A, ZSWIM3, ZSWIM4, ZSWIM6, ZUP1, ZXDC

Column: media-1.xlsx-S23_AD_PD_Oligo1_DEGs-gene
Genes (913): AAMDC, AASDHPPT, ABAT, ABCA1, ABCA6, ABCD3, ABHD17A, ACAT1, ACER3, ACTB, ACTG1, ACTR1A, ACTR2, ACVR2B, ADAMTS19, ADIPOR2, AFF1, AFG2A, AGAP4, AGBL4, AGO4, AHCYL1, AHSA1, AK5, AKNAD1, AKT3, ALDH6A1, ALDH7A1, AMD1, AMER2, AMFR, AMOTL2, ANLN, ANXA5, AP1S2, AP2A1, AP2M1, APBA2, API5, APLP1, APOD, APOO, ARAP2, ARF1, ARFGAP2, ARL15, ARL2, ARL2BP, ARL5A, ARL6IP1, ARL6IP5, ARL8A, ARL8B, ARMC8, ARPC1A, ARPC3, ARPC5, ARPP19, ARRDC2, ARRDC3, ART3, ASXL1, ATG13, ATL1, ATN1, ATOX1, ATP10D, ATP5F1B, ATP5F1E, ATP5IF1, ATP5MC2, ATP5MG, ATP5MJ, ATP6AP1, ATP6AP2, ATP6V0B, ATP6V0C, ATP6V0D1, ATP6V1B2, ATP6V1D, ATP6V1E1, ATP6V1G1, ATRNL1, ATXN3, ATXN7L3B, AUH, AZIN1, B2M, BAIAP2L2, BBS2, BBX, BCAP29, BCL2, BEX1, BEX2, BEX3, BEX4, BHLHE41, BMP2K, BNIP3, BOK, BRD3, BROX, BRWD3, BSG, BTD, BTF3, BUB3, C11orf58, C18orf32, C5orf24, CA2, CACNA1C, CACYBP, CADM1, CALM1, CALM2, CALM3, CAMK2D, CANX, CAP1, CAPZA2, CASTOR2, CAT, CAV1, CBLB, CBR1, CBX3, CBX6, CC2D2A, CCDC47, CCNI, CCSER1, CCT4, CCT5, CD63, CD81, CD9, CDC42, CDC42EP1, CDC50A, CDH18, CDH8, CDIN1, CDK14, CDK19, CDKN1B, CDKN1C, CELF2, CELSR2, CENPP, CEP120, CEP128, CEP162, CEP78, CERS2, CFAP97, CFL1, CGGBP1, CHCHD2, CHMP4B, CHMP5, CHPT1, CHRM3, CHSY3, CIAO1, CKB, CLCA4, CLCN6, CLDN11, CLDND1, CLIP3, CLOCK, CLPTM1, CLPX, CLSTN1, CLTA, CLTC, CLU, CMAS, CNBP, CNNM3, CNOT7, CNP, CNTN2, CNTN3, COMT, COPE, COX4I1, COX5B, COX6A1, COX6C, COXFA4, CRB1, CRBN, CREBL2, CREBRF, CRIM1, CRIPT, CRYAB, CSMD1, CSNK1E, CSRNP3, CSRP1, CTDSP2, CTNNB1, CTSD, CTSF, CTSL, CUL4B, CXXC4, CXXC5, CYBRD1, CYFIP2, CYLD, DAZAP2, DBI, DBNDD2, DCBLD2, DCC, DCP2, DCTN2, DDIT4, DDX18, DDX6, DEK, DGKB, DHCR24, DHX40, DIPK2A, DLG5, DLGAP1, DLGAP2, DNAJA1, DNAJC7, DOCK7, DOHH, DPF2, DPY19L4, DPY30, DPYSL2, DSCAM, DSTN, DSTYK, DUSP7, DYNC2H1, DYNLL1, DYNLL2, DYNLRB1, EDIL3, EEF1A1, EEF2, EFCAB14, EGLN1, EHBP1, EIF1, EIF1AX, EIF1B, EIF2A, EIF2AK2, EIF4A1, EIF4ENIF1, EIF4H, EIF5, ELK4, ELOVL1, ENO1, ENO2, EPB41L5, EPHX1, EPS8, ERBB3, ERCC6, ERGIC2, ERH, ERMN, ERO1B, EVI2A, EVI2B, EXOSC6, FAIM2, FAM149B1, FAM171B, FAM199X, FAM91A1, FANCB, FAU, FBXL20, FBXL3, FBXO3, FBXO33, FBXO34, FDFT1, FEM1B, FIGN, FIS1, FKBP1A, FKBP4, FKBP8, FMNL3, FOXO3, FOXP1, FRMPD4, FRYL, FSCN1, FTH1, FTL, FUS, FUT9, FYRD1, GAB1, GABARAP, GABARAPL2, GALNT13, GALNT7, GAPDH, GCNT1, GCSH, GDI1, GET1, GGCX, GIT1, GKAP1, GLCE, GLTP, GLUD1, GNAI2, GORASP2, GPHN, GPM6B, GPR37, GPRC5B, GPS2, GPX4, GRB2, GRIA4, GRSF1, GSTO1, GSTP1, GTF2A1, GTF2B, GTF2F2, GUCY1A2, GUK1, GULP1, H1-10, H2AZ2, H3-3B, HACD2, HARS1, HAUS6, HDAC2, HEPN1, HIBADH, HIF1A, HINT1, HINT3, HIPK1, HMGN2, HNRNPA0, HNRNPK, HNRNPLL, HNRNPUL1, HNRNPUL2, HSP90AA1, HSP90AB1, HSPA2, HSPA8, HSPA9, IP6K1, IQCK, IRF2BP2, IRS2, IST1, ITGB4, ITGB8, ITM2B, ITPR1, ITPR2, JADE1, JAK1, JMY, JUND, JUP, KALRN, KANSL1L, KATNAL1, KCNK1, KCNMA1, KCNMB4, KCTD3, KDM5C, KHDRBS3, KHSRP, KIF19, KIF2A, KIF6, KIN, KIRREL3, KLF13, KLF9, KLHDC2, KLHL24, KLHL28, KLHL8, KTN1, LAMP1, LAMP2, LAMTOR1, LAMTOR4, LANCL1, LARP7, LDHB, LDLRAD3, LGALS3BP, LGI3, LGR4, LHFPL3, LMAN1, LMO4, LNPEP, LRFN5, LRRC58, LTBP3, LYRM7, MACO1, MAGI1, MAML2, MAN2A1, MAP1LC3B, MAP2K2, MAP2K7, MAP4K5, MAPK8, MAPK8IP1, MAPRE3, MARCKSL1, MBTD1, MED13L, MED23, METTL25, MICU1, MID1IP1, MIF, MIPOL1, MITF, MLF2, MMS22L, MOB3B, MOBP, MORF4L1, MRE11, MRFAP1, MRPL19, MSL1, MT3, MTA3, MTCL2, MTPN, MUSK, MXD1, MYH11, MYL6, MYO10, MYRIP, NAA50, NACA, NACAD, NAPA, NAPB, NARS1, NBEA, NBEAL1, NCAM2, NCDN, NDRG2, NDUFA13, NDUFB8, NDUFC2, NDUFS5, NDUFS7, NDUFV1, NEDD4L, NEDD8, NEGR1, NEK7, NFKBIA, NGRN, NICOL1, NIN, NINJ2, NKAIN2, NKX6-2, NMNAT3, NOL7, NPTXR, NRG3, NUCKS1, NUCLEOLIN, NUDC, NUDT21, NUP153, OAZ1, OAZ2, ODF2L, OLIG1, OLIG2, OMG, OPCML, OPTN, ORC4, PABPC1, PAFAH1B2, PAIP1, PAIP2, PAQR4, PARD3B, PARK7, PCBP1, PCBP3, PCDH10, PCM1, PCMTD1, PCSK1N, PDE7A, PDK4, PEA15, PEBP1, PEG10, PEPD, PFDN2, PGK1, PGRMC1, PGRMC2, PHF11, PHGDH, PHLDA3, PIAS1, PIGC, PIK3C3, PIK3CA, PIK3R1, PIN4, PIP4P2, PITHD1, PITPNB, PJA2, PKM, PLAAT3, PLEKHA7, PLEKHB1, PLEKHB2, PLP1, PLPP4, PMP22, PNRC1, POU3F2, PPA1, PPIA, PPIB, PPIL4, PPM1D, PPM1G, PPM1K, PPP1CC, PPP1R14A, PPP1R9A, PPP2CA, PPP2R1A, PPP2R2C, PPP2R5A, PPP3CA, PPP3CB, PRDX1, PRKAR1A, PRKCI, PRKD1, PRKD3, PRKX, PRNP, PRPF8, PRRC2A, PSAP, PSIP1, PSMA3, PSMA7, PSMB1, PSMB5, PSMC2, PSMD12, PSMD4, PTCH1, PTGES3, PTMA, PTPRM, PTTG1IP, PURA, QDPR, RAB11B, RAB14, RAB21, RAB2A, RAB5B, RAB5C, RAB9A, RABAC1, RAC1, RACK1, RAD17, RAD21, RALA, RALBP1, RALGAPA2, RALYL, RAP2A, RARS1, RASGEF1B, RASSF8, RB1CC1, RBBP7, RBFOX1, RBL1, RBM23, RBM4B, REEP5, RELN, RER1, RETREG2, RETREG3, REXO2, RFTN2, RGCC, RHOA, RHOB, RHOBTB3, RHOG, RMC1, RMND5A, RNASE1, RNASEK, RNF103, RNF20, RNPC3, RO60, RPL10, RPL11, RPL13, RPL13A, RPL14, RPL15, RPL17, RPL18, RPL19, RPL21, RPL23A, RPL26, RPL27A, RPL28, RPL29, RPL3, RPL30, RPL32, RPL34, RPL35, RPL35A, RPL36, RPL37, RPL38, RPL4, RPL41, RPL5, RPL6, RPL7A, RPL8, RPLP0, RPLP1, RPLP2, RPS11, RPS12, RPS14, RPS15, RPS16, RPS19, RPS2, RPS20, RPS23, RPS24, RPS25, RPS27A, RPS27L, RPS29, RPS3, RPS6, RPS6KA5, RPS7, RPS8, RPS9, RPSA, RSBN1, RTL8C, RTN1, RUNX1T1, SALL1, SAR1B, SARAF, SAV1, SBDS, SBNO1, SC5D, SCARB2, SCD, SCOC, SCRN1, SDHB, SEC62, SELENOP, SELENOT, SELENOW, SERBP1, SERF2, SERINC1, SERINC3, SET, SFRP1, SGCB, SGCE, SGPL1, SIK2, SKP1, SLC1A3, SLC22A17, SLC25A3, SLC2A13, SLC30A4, SLC35A1, SLC35A5, SLC44A1, SLC48A1, SLC6A8, SLCO1A2, SLITRK1, SMC3, SMIM14, SMURF2, SNRNP48, SNRPN, SNX2, SNX24, SNX25, SNX3, SOD1, SOX8, SPCS1, SPCS2, SPIDR, SPP1, SPTBN4, SRD5A3, SRGAP1, SRGAP2C, SRP14, SRP72, SRP9, SSB, SSBP2, SSBP3, SSR1, SSX2IP, ST13, ST6GALNAC3, STAG1, STAG2, STAT5B, STMN1, STX12, SUB1, SUMF1, SUMO1, SUN2, SUPT16H, SVIP, SWT1, SYNE1, SYNGR2, SYP, TAF7, TALDO1, TAX1BP1, TBC1D14, TBC1D23, TBCB, TBL1XR1, TCF12, TCP1, TENM2, TFB1M, TGOLN2, THRA, TIMP2, TLE4, TLE5, TM2D1, TMA7, TMBIM6, TMED10, TMED7, TMEM106B, TMEM123, TMEM151A, TMEM167A, TMEM33, TMEM50A, TMEM59, TMEM59L, TMPO, TMPRSS5, TMSB10, TMSB4X, TMT1A, TMX4, TNRC6B, TOB1, TOMM20, TOMM70, TPD52, TPPP, TPT1, TRAM1, TRHDE, TRIM13, TRIM23, TSC1, TSC22D1, TSC22D4, TSPAN3, TSPYL1, TTC1, TTLL7, TTYH1, TUBA1A, TUBA1B, TUBB4A, TXNDC16, TXNIP, TXNRD1, UBA52, UBB, UBC, UBE2B, UBE2I, UBE2R2, UBQLN2, UBXN7, UHMK1, UQCRB, USF2, USP10, USP11, USP22, USP39, USP47, USP7, USP8, VAMP2, VAPA, VCP, VCPIP1, VEZF1, VGLL4, VPS26A, VPS35, VPS4A, VPS4B, VWA1, VXN, WASL, WBP2, WDR19, WDR48, WDR82, WDTC1, WIPI2, WRNIP1, WWC2, WWOX, WWTR1, XKR6, XPO7, XPR1, XRCC5, XRCC6, XRRA1, YIPF6, YPEL3, YWHAB, YWHAE, YWHAG, YWHAH, YY1, ZBTB44, ZBTB7A, ZC2HC1A, ZC3H15, ZDHHC9, ZFAND5, ZFP36L2, ZFPM2, ZFX, ZHX3, ZNF358, ZNF512, ZNF521, ZNF652
